Paper: PMC12888217
Source: Rummagene, which extracts columns of genes from supplementary tables. Genes are given as human symbols even where the study used another organism, and not in the table's order.

Column: fbioe-14-1740154.nxml-TABLE_1-Abbreviation
Genes (5): BGLAP, CD44, GAPDH, RUNX2, SPP1
